Paper: PMC11315977
Gene lists read by software from the paper's tables and supplementary files (Rummagene). Names were converted to human gene symbols, whatever the organism studied; row order is not kept.

Column: 42003_2024_Article_6655.nxml-Table_1-Gene
Genes (6): WNT6, BGLAP, SPP1, RUNX2, BMP2, GAPDH
